Paper: PMC12495831
Source: Rummagene, which extracts columns of genes from supplementary tables. Genes are given as human symbols even where the study used another organism, and not in the table's order.

Column: 12954_2025_1311_MOESM2_ESM.pdf-24-Unnamed_0
Genes (14): RPS24, RPS18, RPS27, RPS26, RPS19, RPS20, RPS21, RPS17, RPS15, RPS13, RPS25, RPS16, RPS23, RPS28

Column: 12954_2025_1311_MOESM2_ESM.pdf-33-Unnamed_0
Genes (15): RPS20, FAU, RPS24, RPS15, RPS23, RPS25, RPS27, RPS18, RPS29, RPS26, RPS19, RPS16, RPS21, RPS17, RPS28
